Gene lists read by software from the paper's tables and supplementary files (Rummagene). Names were converted to human gene symbols, whatever the organism studied; row order is not kept.

Genes (15): KIT, NCAM1, IL3RA, CD19, CD2, CD33, FUT4, CD14, CD5, CD4, FCGR1A, ANPEP, CD7, CD34, MPO
Column: cancers-17-01354.nxml-Table_2-Unnamed_0

Paper: PMC12026294
